Paper: PMC6508204
Source: Rummagene, which extracts columns of genes from supplementary tables. Genes are given as human symbols even where the study used another organism, and not in the table's order.

Column: oncotarget-10-2959-s002.xlsx-Sheet1-Unnamed_27
Genes (2369): ACO1 ME1 RFC2 AP1M1 TXNRD1 PDCD6IP CSTF3 HSPA2 ISYNA1 PPP4C IGF2BP2 TXNL1 PRDX5 ACTN2 TMX1 MYDGF S100A4 EEF1G GET3 TCOF1 NCSTN GPN1 AASDHPPT FKBP8 SEC22B EPS15 SF3B4 FDPS DARS2 YBX1 RPL4 MDH1 CCAR2 JAGN1 TRMT1L NUDCD1 ILKAP CHORDC1 SF3B3 DLGAP3 PTGR1 RABL6 ASRGL1 MAP1B ADSS2 PDIA6 UGT1A10 BRD4 ATRX AKAP12 WDR33 GLRX3 HADH LACTB RPL19 HEATR1 PPP2R2A RO60 PSMD7 TOP2B ANXA9 LYPLA2 EIF3J S100A10 ALDOC CLCC1 ITPR3 ARL6IP1 COX5B RBM19 CBR1 ITGAV RPS15A PCNA HDGFL2 PDE6D PGM1 PTMA TRAFD1 OLA1 PSAP EIF5A VWA3B G6PD SUPT16H CFL1 DDT LGALS3BP ITGB1 SUCLA2 GSS SH3GLB2 ANP32E GGCT PELP1 WTAP TCEAL3 HADHB BLOC1S5 HSPA5 GNS NAA16 PPA2 MTHFD1 ACLY SPTBN5 TSHZ3 SNRPD2 SRSF7 PEPD PDPR CCT7 DYNLL1 COL23A1 ATP1B3 KIF13B HINT2 RRBP1 PPID LUC7L3 SEC23A PAFAH1B3 GDI2 OGA BSG CUL5 MED16 YWHAH STX7 RPL37A PSMD4 CPPED1 WDR36 PSMD14 RAB10 PTK2 KDELR2 MSH6 HACD3 HIBADH MYCN PRPF31 GAA CFAP99 CCDC50 PLXNA4 SNRPC PRPF40A DYNC1LI2 KPNB1 FBXO2 UACA HSPG2 MCCC2 RBM39 SLC25A12 KANK2 SNAP29 CTNNA2 RBM7 ECE1 RRP1 SMCHD1 PPM1G STIM1 NDUFS8 ATP4A NOP58 SEPTIN7 WDR12 TLE5 C19orf25 SMS DNAAF5 NUP155 RAC2 EIF4A2 HSPE1 ASPH WDR11 ARSA NACA CDK11B APEX1 GBP5 AKR7A2 TJP1 ERBB2 PXN PNPLA6 SSB NSUN2 LEMD2 ABLIM1 UCHL3 SULT1A1 FKBP2 ATP6V0D1 CEP89 STK39 CD81 P4HB KPNA1 IPO4 DTX3L MET NOLC1 RPL36A MEAK7 FUS PSMA2 ACBD4 SLK TBL3 FAM3C CERT1 AK3 FTO XPO7 BCAM CANX NUDCD2 SLFN5 ERH AP1B1 HSPA4L H1-4 NARS1 RAN HNRNPU PLIN3 DBN1 PA2G4 LACTB2 PAWR RANBP3 KHSRP SCRN1 EBF2 TNPO3 NAPRT COPS6 SAFB COMMD9 TGM2 RNF213 HDLBP SRP9 DNAJC10 UBL5 GFPT2 TPT1 RTN4 PRMT5 FSCN1 NME1-NME2 TUBB DMAC2 ASCC3 TPM2 ALDH9A1 SKIC2 PSMB4 FH MOB1A MTFR1L CRMP1 WDR3 SPATS2L PSMD2 TOMM22 RALA NUP188 ACTB FKBP15 NUCB2 LIMCH1 RPS8 HIP1R SNX1 RILPL1 PML DSP IARS1 TIMM44 GSPT1 LIMA1 GANAB EPB41L1 HDGFL3 EGFR RPS6KA1 RPL35A GRPEL1 KPNA4 CAPS EPRS1 MRPS35 RBM26 MRPL1 RBBP7 CRYAB ABRACL DFFA SEC31A KDM3B NAA25 THOP1 IL18 EIF2S1 ATAD3B NHLRC2 FCSK SCARB2 CTTN OAT INTS3 CHMP2B PARP1 GNB2 BUD31 CHMP4A MACROD2 MPI NAE1 PTGES2 VARS1 DNAJC13 MRPL41 YES1 EHBP1 ATP1A1 NUDT21 PCK1 MIX23 EIF3G MESD SRPRB ARL3 UBE2M STRAP CLCN1 HM13 PGK2 SEC61B DLAT CAPN2 RPL28 PSMC5 HSD17B8 ARMC10 DST ATP1B1 CCT6A DCUN1D1 RPS21 VASP EEF1D FKBP1A ALDH1B1 RPS26 H1-10 HK1 EMD ECHS1 HSPA1B UBE2K PCNP SNRPN NSDHL GNAI2 SLC25A6 ENAH CWC27 FKBP9 MAT2B ECI1 LGALS1 SNRPD3 RPTOR IKBIP SEC61A1 TAF15 GSR RPS13 INPP1 PLOD1 RAB27B RAB11FIP1 ERP29 MTREX EIF4H GBA1 GSTP1 RPL15 IP6K3 SLC30A1 RPS25 ESD SCRIB NRBP1 RALYL ACAT1 PSMD9 MTPN TOP1 KRT18 NUP93 GATD3 TPD52L1 LRRFIP1 NDUFA10 PEBP1 RPS12 UBAP1 H4C16 SEC24D GTF2E1 THYN1 RRP12 FLYWCH2 EMC2 GTF2F1 SYAP1 PSMB2 PYCR1 RPL7A PFKM ATOX1 XPOT COPB1 CHCHD3 CACYBP MRPL28 EID2 RAD23A IGF2R OSGEP COPE TOMM70 GNG12 PSMA7 PKP3 PPP2R1B FERMT2 EIF4G2 HMGB2 DEPTOR PSMB5 PKP4 ADAR SLC25A10 TRIOBP PQBP1 BANF1 CNN3 RPS6KA3 USP10 RPL14 ARHGAP29 EIF4G1 TRIP12 STMN1 AK4 MGST3 HLA-E PAFAH1B2 HEBP2 CHMP4B BAG1 PSMB6 TTC9C VCL SRI ACTR2 NELFB RPL23A RPAP3 PTBP1 GORASP2 HGS NAGA CLGN CENPT GGA1 ARF3 CKAP4 PLAA STMN2 DNAJA1 NUP205 ELAVL1 PSME3 HNRNPA0 HECTD1 DYNLT1 SERPINH1 SMNDC1 QPRT AP2A2 MRPL50 PPM1B SGTA PNKP IDH1 RAB21 SUMO2 TRAP1 FMR1 NOP56 NDUFAB1 GATAD2B ATP6V1B2 NEDD8 CHCHD2 ZC3HAV1 OSBP GNAS MEMO1 P4HA1 SF3A1 MTAP LRBA CLTC FUBP1 CAPN1 EIF6 ATP5F1A GON7 MYO5A CDC42 NT5E NAGLU NECTIN2 ENSA SRPK1 NOSIP EIF5B LANCL1 MAPK1 ATL3 PHF5A HDHD5 FTSJ3 NDRG1 ABCC3 CCT4 RACK1 ALG3 PSMD11 CC2D1A PYGM PCMT1 CD151 PFKP IPO9 RPL11 SF3A2 HP1BP3 MCU CDK9 ADRM1 PGAM5 TTI1 SEC23IP SF3B5 CD47 ALYREF SEC16A SOD1 YARS2 ALDH3A2 RRAS ACTL6A EIF3M KNG1 RAB6B PSMA3 RPS17 RAD50 IGF2BP3 RPS6 HSPB1 ASNS PPP1R21 TUBA4B HOOK3 EIF2B1 GEMIN4 TMSB10 FAT1 PHB1 LAMC1 SEC11A TARS3 FNTA TMED2 HNRNPM CALD1 CAP1 ACTR1B NUDT5 UGGT1 PRPS1 TKFC ANKHD1 SH3GL1 HMGN1 SRSF2 ZBTB7A HIBCH SLC7A5 ARFGAP1 CAVIN1 NDUFA5 RPS15 DDX54 NUP62 ACIN1 UGT1A6 MYH3 RRS1 HDAC2 TRIM36 TBC1D5 MAPK3 THBD PYGB TWF1 DHX16 HSPA1A DPM1 IRF2BPL YBX3 EIF2S3 SDCBP ZC3H14 PDLIM1 UBE2G2 KIF23 TPR SREK1 BTF3 CUL4A LSM4 TMEM109 ZMPSTE24 PHB2 HLA-B TTBK2 PALM2AKAP2 PRRC2A PSMB7 CCT5 PTBP3 AARS2 RANBP6 DIP2B CTBP2 CACTIN GSTO1 POLR2D H1-2 GOLIM4 HSF1 PPP1R1B BDH2 GMPS THUMPD1 CS PLOD2 RPL35 PPP2R2D NAPB ARPC3 RPL30 PDXK COPB2 GTF2I PCBD1 TMOD3 GNA12 PAK3 ALDH5A1 FLNA DPYSL5 HNRNPDL RPS19 XIAP PSMD13 RAB3D PEA15 MAP4 MAP2K2 USP39 FLOT1 SPR CCT3 ISOC1 NUP133 CAST MAP7D1 HSD17B4 DNM2 RPA1 ATP6V1H RAI14 SCCPDH JPT1 ATIC DCTN1 COPS4 RPS4X MRPL24 PTPN1 LAMB3 PSMD8 TMEM126A UBE2L3 DNAH14 MAGOH FIS1 RAD23B TBL1XR1 DPY30 ADGRG1 LSM2 HK2 ANXA2 NANS P3H1 TDRD5 NAP1L4 YWHAQ SMG9 SIN3A IFIT3 ESYT1 ATG7 NUTF2 EEF2 SON RAB18 USP14 GPX1 SORCS2 CENPV TRAPPC3 CHCHD6 EEF1A1 GTF2F2 VBP1 MARCKSL1 ENO1 ERO1B SRSF1 NDUFB5 TGOLN2 EIF3I SNU13 DARS1 SUCLG2 TOR2A SEC62 TPD52 TPP1 COPZ1 LSM3 BAG5 TNPO2 FAM114A1 ATP5F1D FAM120A PSIP1 MARS2 PTMS NCALD C2CD2 RPE WARS2 NHERF2 BAG2 NES DYNC1I2 RPS24 ADD1 DDX11 KRT36 PSMD12 CNOT12 PAPSS1 HNRNPA3 RAVER1 B2M STK4 RAP1GDS1 CDH6 NMT1 HNRNPA2B1 RBMX RPL7 IMPA2 PCBP1 EHD1 RPS5 LMNB2 DDX3X SAMHD1 METAP1 PDLIM5 ADK ITGB4 PCBP3 PSMC4 YWHAG EPN2 DDRGK1 PHIP DDX21 SAP18 PSMA8 EIF3E DHX9 DR1 UBXN6 CARM1 PURA NSF WASHC4 ELOVL1 TMPO LDHB HSP90B1 EVPL COTL1 HSPA9 NMD3 PSMD6 MED11 PSME1 STK26 CLCF1 COX6B1 LDHAL6B HMGA1 H1-5 ASPSCR1 FLOT2 GTF2H4 SLC1A5 MVP PTGR2 ZC3H15 HERC1 RALGPS2 CCAR1 SF3B1 IQGAP1 PYM1 CDKN2AIP PRMT1 VAPB SARS2 SLC25A11 LAP3 RCN2 GCLM RPL32 TRMT10C PPP2CB U2AF2 HNRNPH1 HINT1 LRPPRC ATP2A2 STX12 NAA15 USP7 PEX19 CAV1 EIF4A1 TEP1 SLC25A13 RANGAP1 CIAPIN1 CNP NCEH1 APOL2 CLIP1 BICDL1 GSTK1 CTNNBL1 UNC93B1 PGLS NIT2 TXNDC12 CALM3 ADPRS SHMT1 CAB39 ARPC2 RPS16 GFUS SKIC8 ALCAM SNRPE IDH3B HMGA2 VAT1 DNAJB1 ZNF326 STAM TFRC SRP72 ACTN1 NUBP2 HAT1 U2SURP USP17L2 KRT7 SFPQ STAG2 DSTN SWAP70 NAA10 CAPG OPA1 APRT BZW1 SNRPA1 NSFL1C PSMD3 NUP214 EIF4B TFG PSMC1 SNRNP40 OPTN ATP6V1F MUC16 EIF4A3 PODXL2 RAB5A RAB14 FADD ARFIP1 TRIM38 TEPSIN BASP1 ERP44 MGLL IMPA1 THOC2 HNRNPC KCMF1 SNX4 SF3A3 PPOX TTC38 CLASP1 IMMT RAB2A CDC5L TBCB TIMM50 CUL2 LUC7L2 FAM161B CPT2 PFDN2 HNRNPL TTLL12 PPP2CA GDA HEBP1 VIPAS39 ALDOA RCN3 SLC2A1 PDCD6 STXBP2 SLC4A7 OSBP2 TAGLN2 PABPC1 SRSF4 DBI BRIP1 SRSF11 MRPL44 MYH10 SUMF2 PRPSAP1 EIF2S2 SART1 CCT2 MRPL47 STK3 NDUFB10 LGALS3 NIN NAXE RPL13A OTUB1 ATP2B4 ITGA3 BCAT1 MRE11 NFATC4 RAB5C SART3 CSRP1 ARPC4 DDX19A L2HGDH RPL18 SRSF10 FMNL2 PRCP COLGALT1 DDOST ACTA2 FKBP4 TRAM1 PPIC SQSTM1 CSNK2A1 IFITM3 CBX1 RCN1 PRKCSH AGFG1 TPP2 HDAC1 AHSA1 TIMM9 FAF2 ARPC1A SRRT HS1BP3 TSNAX MYO1D MYO1C SLC25A4 GOLGA3 ADPGK MACROH2A1 CBX3 BAZ1A CTSC APIP TOM1 EXOC4 CPT1A PAICS ATP5PO ACADVL BOLA2B TMEM33 TMX3 FLII RHOQ PLCB3 KSR1 PIP4K2B WARS1 ILF3 UBA6 RANBP1 AP2S1 COASY CBX5 ARHGEF7 HSPA8 DNAJC8 HNRNPH3 EXOSC8 SF3B6 EXOSC6 NPEPPS AP2B1 DLD EIF3C SLC25A3 GNL3 NARS2 YARS1 DDX46 NDUFA13 GART DDX17 VPS29 YWHAB DNM1L SUMO1 IPO8 SRSF3 TMF1 TUBB4A NASP SELENOO DNM1 VKORC1L1 G3BP1 ANAPC4 CHN1 PPP3R1 DPP3 NDUFS6 XRN2 DOHH GNL1 SYNE2 TUBA1B ATP2B1 SLC16A3 IDO1 EEA1 PLOD3 HLA-C CPSF7 G3BP2 VAMP7 PHPT1 SEC24B RRAGC SNRPF RPS7 NIT1 ARCN1 MTX1 MIEN1 MARCKS ASXL2 RTRAF SUGT1 LAMP2 PRKDC SERPINB1 PRKAR2A RPL8 CKB NCBP1 PPP5C CD59 FARSA SETDB1 UBE2D2 SMG1 PLCD3 NME3 SRPRA S100A2 GFPT1 ARHGEF1 RPL17 RIC8A LUC7L CPNE1 PARD3 MKI67 CLTA PANK4 SRSF6 POLDIP3 MYL6 RNASET2 CTNNA1 HNRNPAB ACTA1 LASP1 PPP1CA CES2 EIF3L SCP2 PDHB ANXA6 MOV10 USO1 CTSZ RPL3 MYO6 TARS1 AIMP2 DDX5 CSNK2A2 PRP4K GLB1 CFL2 WDR5 SMARCC2 CCNY SCOC MAGED2 SPINT2 ME2 PLPP3 CALR RMDN3 RAB1B RAB8A MRPS31 KIF1C SLC39A10 RAB32 BCAT2 IFI16 CD2AP BLMH MTCH2 IFI35 AARS1 GRSF1 ROCK1 ELOB HBS1L AKR1C2 HIKESHI CLIP2 LRRC59 CD44 SERPINB8 HEATR5A PPP1CB MRPL37 MAP3K3 ZNF207 USP15 VIM HMGCL MRPL12 IARS2 TYMP PDAP1 SLC7A6 HRAS RPS28 EIF2B4 TBCA TCEAL4 HMGB1 POLD1 UBA2 CHD5 RPL22 PSMG1 RAB7A PCCA UTP14C PPIH PLCG2 STAT1 EIF3F SNRNP200 CHD3 CPNE2 KCNN4 SERPINB7 RPN2 TMSB4X ERLIN2 HERC4 ATXN10 WDR86 DEFB112 CBR3 SPARC HSPBP1 SCFD1 DBNL KRT1 NUP160 KRT72 MTA2 QTRT1 DLG1 PTPA TNIP1 EPS15L1 UBQLN1 STARD3 CALU SNRPA UBA3 YWHAZ LETM1 PRDX1 NDUFS7 AP2M1 KRT17 PXMP2 RPL21 UBE2N HSD17B10 SGPL1 MATR3 COIL TMEM87A TOP2A CSE1L BSDC1 NAP1L1 ELOC TPI1 S100A1 RPL31 DEK SRP14 RTCA DDB1 NUCB1 PWP2 ELP3 DLST PDS5B PRPF4 MTDH LARP4B COMMD1 HYPK DSG2 RAB34 KLC1 SPTAN1 AIFM1 RBBP5 IFIT1 PSMB3 ATP5PD EIF3H MYBBP1A GAK NIPBL PRRC1 LIMK2 ASS1 FLNB ACO2 LSM12 TXNDC5 CSTB FAH FLAD1 UBAP2 PGD DYNLRB2 SF1 CDC42BPB PSPC1 HPRT1 SMARCA4 ZC3H11A PSMA4 MRPS23 SUMO3 HLA-A CPD DAZAP1 BLOC1S6 FUCA1 IST1 LRRC47 CNBP GPS1 EPS8L2 PTGIS EPCAM PRXL2A PALM RPL13 TUFM NAPA ANXA4 ETFA YWHAE U2AF1 RBM27 PAPSS2 THAP11 SNW1 KDM5D UBXN1 PC RPL10 EHD2 SORD UQCRC1 ZCCHC8 RPLP1 ALB PDLIM7 RPL26 RHOG PIGS SSRP1 RBM15 PSMC6 ACOT7 PABPC3 STK25 PLEKHF1 NUFIP2 PDCD11 NAMPT ARHGAP1 ASAH1 THOC6 CCDC124 HNRNPLL ATP5MK LIMS1 SYMPK PRORP XPNPEP1 SAR1B UBQLN4 PKM RBM14 PHF6 RDH11 YLPM1 GTPBP4 PSMD10 SUN2 BIN1 HSP90AB1 ACAD9 ITGAE MAP1A ILK CIRBP MOXD1 SERPINB9 RUVBL1 DUSP3 BTF3L4 EXOC3 SMAD2 GNPNAT1 ANXA1 CYRIB ATP5F1B DCPS RPL23 DPP9 MAT2A DDX1 PSMD1 RAB5B GNB1 MDH2 KPNA6 EML3 SFN PALS1 DOCK1 RNPEP LMNB1 CPNE3 CLTCL1 RPLP2 TCEA1 RAB9A LSM8 ANP32A ZFYVE16 PPP1CC RAB1A CTNNAL1 SMPD2 SH3GLB1 LDHA RAB6A ZC3H13 APLP2 AK2 OPHN1 ABCF1 IVD PARK7 GPD2 MTHFD2 IDE GUF1 TSG101 PDIA4 CYB5R3 ESYT2 TNPO1 HPCAL1 HUWE1 TXLNG SUGP2 SLC3A2 CRYZ UBA1 PRKAA1 CPOX TRIM25 PAX8 COX7A2 PPP1R2 MIF TOMM34 EMC1 EFTUD2 ECHDC1 VPS26A SAR1A EIF4E PTRH1 OCIAD2 BCL10 KPNA5 TPM3 CARHSP1 RPSA SEC24C CRIP2 H2AX EIF3D AP3D1 VPS13C C8orf82 FBL MYO1F GIPC1 SRRM2 YAP1 DIABLO CASP8 RPS18 DDX18 ALDH18A1 XPO1 RAC3 NT5DC1 ERAL1 ZYX CAPNS1 PCDH19 GLS SF3B2 PTP4A1 MECP2 UBA5 MYL12A RBM47 ECI2 CARS1 RAB15 USP47 COPS2 UBE4B MTHFD1L TUBA1C AKR1B1 EXOSC2 PSMB1 NIBAN1 CYB5B KPNA3 DNAJC9 MYH9 SLAIN2 KRT14 DTD1 BST2 FANCI FABP5 TMEM245 OCIAD1 DDX6 ABHD11 MEIOC ZC3H18 QDPR PAIP1 AP3B1 RAB11B BUB3 S100P EIF3B ABCC1 TSLIG3A STAT3 ATP5F1C RPL12 ABCE1 CLIC1 PPIA PSAT1 RPL38 MMS19 STAU1 FXR1 PARP4 UGDH IMPDH2 SAE1 TBC1D25 IL17RA UPF1 GSK3A RTCB PKN1 PTBP2 EPHA2 SNX3 SERBP1 AKR1C4 RICTOR LTA4H CTNNB1 UBE2I NOMO1 PSME2 SUB1 DDX47 IPO7 P3H3 TCP1 EIF2AK2 ST13 CORO1C MFAP1 RPN1 GNAI1 PTPN11 ADSL EIF4G3 ORC4 LRRFIP2 KRT19 TM9SF4 LMNA CAND1 TNS3 SARNP MPDU1 TEX10 UFL1 TALDO1 RPF2 NDUFS2 UROD TRMT112 AGPAT3 ELAPOR2 ARHGDIA CCT8 PDPK1 EIF2B2 RAB11A VDAC1 DHX29 EZR PAPLN H2AZ2 IQCC COMT L1CAM CP MICOS13 CHD4 RWDD1 HSDL2 DUT NQO1 PDCD5 PROSER2 ARPC1B ARL2BP GIGYF2 LMAN1 RNH1 CA2 ACAP2 DNAJA2 NUMB MOCS2 ATP12A CACNG6 ARPC4-TTLL3 CAD GOLGB1 RUFY1 CLINT1 UBAP2L VDAC3 MT2A PPFIBP1 STKLD1 CAPZA1 JUP TMED4 TRIM32 TP53BP1 MACROD1 GOSR2 MRPL4 PAK2 PSMA6 PFKL TAP2 H2AC25 EWSR1 QSOX2 POGLUT3 KTN1 PRDX2 S100A13 PPP2R5E PHGDH CAT ADD3 LYPLA1 HADHA TBCD SURF4 APEH IAH1 RELCH HYOU1 NUP210 CLPP HNRNPD ATP6V1C1 LIN7A DENR DRAP1 MOB1B MOGS BCKDHB ATP5MF MYOF DIAPH1 NDUFS3 BLVRB PTK7 AHNAK2 KRT85 NUP153 ACBD3 AP1G1 CHMP5 PRPF8 RDX HDAC4 RAP1B DNAJC17 LYAR CCDC158 NUDC SLC25A5 SRP68 KAZN DPYD RECQL KHDRBS1 COPG1 SUN1 RPL10A HSPA6 ZNF451 EVX1 BCCIP DPYSL3 CMBL HMGN2 TOR1AIP1 RPS20 BMS1 PRDX3 DDX49 DPPA4 ATP8B4 ACSL3 CTSD ENOPH1 CRKL ENY2 PSMC2 SYNGR2 CLIC4 TPD52L2 ABCA2 LAMB1 ZNF787 ADAM10 CSDE1 UBE2O PM20D2 MAK POTEB RPS2 ADA GOLGA2 HDHD3 EDC4 HEXA LPCAT1 TXNDC17 C17orf75 VAMP2 H3-3B ALDH7A1 MYH14 QKI NUCKS1 TSPAN14 SNRPB2 PGM2 PURG PRKAR2B ZNF622 H2AJ TELO2 STRBP TDRD6 DNAJB6 SHMT2 DYNLRB1 UBC PLEC EXOSC7 EPPK1 NSUN7 DDX39A KARS1 VPS11 SOD2 SSR1 CHMP7 TACSTD2 SDHB PFN1 NOMO2 CPSF2 PRPF19 GSN UTP18 COPA SNX6 RPS23 SMU1 SMC1A CRLF3 TES DDX24 MSN AHCYL1 GOT2 ALDH16A1 SRP54 PEF1 PSMC3 ETF1 H2BC11 NAT10 TBL2 EEF1B2 PLS3 CKAP5 FIP1L1 PYGL LAMTOR2 MYZAP ARFGEF2 ARPC5L CASP6 IDH2 SH3BGRL CETN2 TOMM40 WDR1 RPRD1A OSBPL3 MAPRE1 CD70 DDAH2 PUDP LGMN SET WASF2 ITM2B PTGES3 ATP5MG P3H4 COPS5 PPP1R12C ESRP1 RABEP1 VPS35L ERMP1 HSP90AA1 MRPL46 PABPC4 PPP1R12A RPS9 KMT2A KRT13 LOXL2 YTHDF3 RAB35 CDIPT RPL6 SYNCRIP LMAN2 OGDH ATP5PF COPG2 NIBAN2 XRCC5 MECR HSPH1 LAMP1 PRKRA RPRD1B HEATR6 GNAI3 VPS35 EIF1 RAB3IP PDHX KRT2 SULT1A3 CREM SYBU ACYP1 RSL1D1 GSDMD HNF1B TGFB1I1 WDR26 PSMB8 TXN TCEAL5 ZFR SEC13 POLR2H ADH5 NENF MACROH2A2 HSPA14 PRAF2 PUM3 FHL2 DCTD IDH3A HOOK1 USP5 FUBP3 GALE RPS14 GALK1 MISP ACTR3 DDX52 ARHGEF2 BID SRSF9 RPL5 NXF1 SMC3 EPB41L2 RANBP2 CTPS1 FGF2 NUMA1 FARSB RAP2B H2BC18 HMGB3 NMT2 NCKAP1 DTNBP1 SH3KBP1 GLG1 PRSS1 AK1 TKT RPA3 NRDC DYNC1H1 HNRNPA1 EHBP1L1 SNRNP70 API5 PAFAH1B1 DPM3 ARL1 LARP1 MYO18A HSPD1 ETFB MYL6B NNMT SNX27 PRKAR1A MRPL10 PSMD5 ACTR1A ATP5PB CNOT1 SRRM1 TIMCC NDUFA7 RHOA PCYOX1 TAGLN PTPN7 ARPC5 ANXA3 DCAF13 TARDBP LCP1 SIPA1 KRT8 CRK GOLPH3 SRPK2 CTSB GRHPR TIA1 PLPBP CDK5RAP3 RTN3 CSNK2B TAP1 ITGA6 HMBS NCDN ESCO2 PSMB9 EPHX1 SNRPD1 S100A6 THRAP3 ARL2 OGFR AFDN ATXN2L DES PARVA MSH2 GLUD1 LSM7 HNRNPK RPL27A DYNLL2 ABCD3 PFN2 HSBP1 LRPAP1 APP PNN DHTKD1 ERLIN1 AHCY ASMTL TRA2B RPLP0 CAVIN2 GLOD4 ACTN4 TRIM28 UAP1L1 HDDC2 SPTBN1 MYG1 RCC1 SKP1 CAPRIN1 CDC37 S100A16 CAPZA2 ALDH2 AGPS TIPRL RCC2 IPO5 GCN1 VPS25 UBR4 VPS28 SUPT6H OXSR1 CDV3 ERO1A ANXA11 ENO2 RPL27 EHHADH TXLNA DECR1 LSM1 HSD17B12 HNRNPR PURB CTH MPG ATP13A1 CAMK2G PCK2 GBE1 PDP1 KPNA2 CDC42EP4 DOP1B AHCYL2 HPF1 LONP1 XRCC1 OCLN UQCRC2 MRC2 FASN XRCC6 MYCBP UTRN PGM3 PSMA5 GOLGA4 CYFIP2 PRDX6 PDHA1 SCAF11 ECPAS RPL18A DRG2 PNP EBNA1BP2 NOMO3 SHTN1 DHRS2 PSMA1 TUBB6 H1-6 BRIX1 TWF2 SH3BGRL3 PKP2 PFAS DHX15 CMPK1 PNPO PPP4R3B EIF5 AKR1C3 DYNLT3 ABHD14B LARP4 TRIP10 SLC75A1 MAPK14 TIAL1 PFDN4 KRT9 RSU1 PPA1 VPS45 RALY NSD3 HARS1 ACACA S100A11 TUBB4B REEP6 NDUFV2 STIP1 NOP53 PABPN1 EFHD2 ALDH3A1 PPIB COPS3 GDI1 PCBP2 PREP PUF60 PGM2L1 DAP3 USP9X EHD4 UGP2 CGN HMG20A RUVBL2 DRG1 NDUFA6 NUCLEOLIN FAM162A BCL2L13 ERAP2 NUDT2 SDHA PLEKHO2 ACP1 COG1 FEN1 NCAPD2 PPP2R1A CHERP NDUFV1 CNN2 HSPA4 LPP EIF1AY RPS3 RRAS2 NEDD4 SUCLG1 TUBA8 HMGN3 SRP19 NPLOC4 SLIRP FHL1 BCLAF1 ARF6 BCAP31 CUTA ATP6V1E1 BAX ENO3 CAB39L SNRPG CNPY2 RPS11 CAMK2D RPS10 GRB7 NCLN CRTAP INF2 KIF5C GLO1 VPS4B ANP32B BLVRA YTHDC2 COL18A1 ECH1 NAGK RPS3A AHNAK VDAC2 KCNIP2 IK NF1 PRKAG1 SQOR RNASEH2C RING1 MCTS1 CTSA PDIA3 LARS1 PHLDA1 PKD2 SPTBN2 HDGF HNRNPH2 EIF3A VAPA MGAT1 SDR39U1 TUBA4A GOSR1 ATG3 AIMP1 HNRNPF MPRIP RBM12B NPM1 HNRNPUL1 GLDC PPP6R3 FKBP3 UBE2V1 GRB2 UBQLN2 KIF13A LZIC CTNND1 PDS5A TUBB3 HEXIM1 TPM1 ARF4 C1orf174 GPI GRWD1 OSTF1 MUC1 DCTN2 GCA TSN LAMTOR1 TJP3 ANXA7 TMED10 GNB4 MRPL21 HKDC1 MRPL9 KLHL20 RPL36 CDA NONO AIP CWC15 AHCTF1 PDXDC1 DGKA NCOA5 ANPEP MSI2 TPM4 CYFIP1 RETSAT CAPZB ACAT2 C1QBP FRYL SPAG9 PRDX4 DPYSL2 UBE3C PIR ACSF2 STT3A TBC1D23 EEF1A2 AP2A1 SPAG1 PGK1 NDUFS1 RARS1 PRKAB1 SAMM50 GOT1 STOML2 CYCS UFM1 SIRT3 TLN1 CORO1B OAS3 DDI2 ANXA5 MRPL2 VCP SND1 TUBA3E EIF3K CNDP2 GAPDH MAVS TRAF4 ETHE1 AKR1A1 MACF1 KIF5B PDK3 ATN1 NLN CAND2
